Gene lists read by software from the paper's tables and supplementary files (Rummagene). Names were converted to human gene symbols, whatever the organism studied; row order is not kept.

Genes (2237): RPS26, MRPL2, HSPA6, PINK1, CAPRIN1, JPH1, H2AZ1, SLC5A3, IRF1, EP300, KRR1, PACRG, BMP3, LYG2, WDR19, GMEB1, RORB, FGG, SYNGAP1, IGF2R, SEMA3E, REV3L, TRPC6, MRPL40, APOBEC3H, CEP63, POLI, SYT14, PTPN3, CDKN2B, CLRN1, RC3H1, RFC2, SYNJ1, BLNK, PRKCI, USO1, SERINC3, PROX1, HOXA11, MED12, ADAMTSL2, PRORP, TMEM150A, CYBA, ST3GAL3, ISY1, SFRP1, RPE65, STX11, NUP88, KDELR1, KIF13A, PPP2R3C, SFN, SERPINE2, PARP10, CKMT1B, HSPE1, TRIT1, USP49, RAB8A, RAB1A, GPAT4, DHDH, DDAH2, IMMT, NCOA6, AEN, RPL31, MSC, PYDC1, ABCD3, NUP85, SP1, CBR4, CALML3, HPN, MCRS1, CACNG3, SDC3, FBXO2, CALM1, TWIST1, CYP26B1, EFNA3, DCC, AMTN, LASP1, AGT, COL10A1, ALOX5AP, TSSK2, AFAP1L2, BBS2, EGLN3, BMP8A, PLG, GJA5, SH3GL2, SMAD5, RPLP1, HP, ITIH6, SLC35F6, KRTAP4-5, KIT, CSRP2, WIPF3, NF2, UNC13D, FABP7, C3, LMAN2, ALPL, TLN1, ATP2A1, SMPDL3B, ADCY8, CTSS, CTLA4, TAL1, SLC9A2, ITPR1, NDUFA3, LRP8, TMEM14C, IDI2, MYLK3, MUC15, MYRF, TSEN54, CABP4, PECAM1, MYC, SOCS3, ESPL1, DYNC2I2, FOXA1, DEAF1, CTTNBP2NL, RRBP1, UBB, BET1, SLC5A6, SIRT2, TBX6, BTRC, COL5A3, PSMC4, BMX, CCNB2, COPS5, FGF10, OGT, THRAP3, ATF6B, SLC41A1, CACNA1I, ITGB1, CYP26A1, STN1, DLL3, SERPINF2, KLRK1, PPP2CA, CHD2, GAPVD1, IL7R, TUBA3D, AFG3L2, SPP1, BRAF, PSME4, GRIK5, CTDP1, GNAZ, PTF1A, POMK, KMT5A, PLA2G15, IFNL1, RILP, EDN2, EDAR, GATAD2B, HEXB, HVCN1, CACNG8, CD3G, PSMD10, AXIN1, FNIP1, PKMYT1, CASP8, RAD23A, PKD2, ACTR2, NRXN3, CUL1, HOXB2, VAMP2, TLL1, TRIM16, VPS37C, CDKN2D, SAT1, STATH, HMOX1, PCDH17, CYP2E1, WBP4, RPL6, PKD1L1, PDGFC, STXBP3, PPARA, CACNB3, RING1, ACVR1, HUWE1, CLDN19, ITGA2, BMP7, TLR7, FLT1, PXN, IDH1, DERA, CD6, MYO5A, TBX3, ARHGAP6, POLR2F, DEFB4B, ATP6V0B, JAK1, TXNL1, SKI, MTMR14, RAB3GAP2, MED16, F13A1, RPS17, CCL8, HSPA5, CLN3, GCH1, OAS2, C1QTNF3, PRDM2, MTRR, PSEN1, H3C8, SGK1, FRRS1, RELN, MUS81, ATP1B1, RPL8, PILRB, MVP, ST8SIA6, MAPK8IP2, PAK1, CFB, LRRC17, DYRK2, TOB2, KLF5, SMARCD1, SALL1, MDFI, SHMT2, RIPK1, EMP2, SNCA, SMARCA4, LTB4R, BAD, RPA2, TNNI3, SLC39A1, SRSF11, MED30, GRM7, STOM, CDK4, XYLT2, RAB6C, PDGFA, NDST4, NR0B1, ROBO2, ATF1, HTT, DMAC2L, CR2, CTNNA2, LCLAT1, TCHP, AKAP6, CHRNB3, ARL8B, CNP, RPL10A, CDC42EP3, PER2, PKN1, MAP3K6, PRKAR1A, NR1D1, PHLDA2, NOC2L, ETS1, ASPA, CRHR2, H4C11, UBXN1, EXT1, ERCC1, CD46, SLC11A1, JADE1, PIK3CD, SYTL1, G6PD, P3H1, ENPP7, BMPR1A, FBLN1, JUP, BIN1, PUM2, MYOCD, ATP7B, PURB, STARD4, RPL4, MACO1, NGFR, DICER1, TAS2R5, KCNIP1, CCL3L1, SSU72, XBP1, PKP2, DOCK5, LCK, DUSP19, DAG1, SLC25A13, TUT1, AKR1C3, CD164, PMS1, CDKN2A, PRICKLE1, KLF4, PLCG1, GSK3B, RAC2, PRKAG3, DAB2IP, ALX4, VPS13A, TEX101, SORD, HELLS, SIX5, PAICS, RPL15, HCLS1, ICE2, CEBPD, GNB1, CUL3, PLCB4, SOX14, CPB2, PRKCZ, TTLL3, BCL9L, NUCLEOLIN, YES1, ST14, TINAG, VSNL1, LHX1, F2RL1, AGO4, EPHA2, SUOX, PTBP2, SPIN1, FSHB, EDNRB, TGFA, PUM1, BECN1, GP5, PRM3, CENPK, PEPD, KLF15, COL17A1, ADCY4, CHEK2, NEBL, POLR2G, SAMTOR, ABCG2, CNGA2, REV1, IFT81, CD302, ALB, PRMT1, KIF25, TNMD, NOTCH4, BRCA2, PSME1, HIF1A, CPS1, KCNF1, GAS6, TSPAN15, PNPLA6, HLCS, ANGPT1, GPBAR1, PLEK, SCARB1, DUSP7, SMAD2, GLI2, SLC17A2, GLRA3, ANKRD28, NCK1, XIAP, CRP, ARHGDIB, HLA-DRB1, MAP2K4, GYPC, PPP2R5A, FOXH1, RAPSN, CPSF2, CENPV, ANKFY1, FLNC, EXPH5, BATF3, GPHRA, DAO, SAP30L, ERBIN, C5AR1, ELAPOR1, SIGMAR1, WWTR1, RARG, DGKD, MYBPC3, PDGFRB, RNF168, MKKS, CREB3L1, BIRC3, MSH4, PHACTR3, GABRP, RREB1, ENDOG, IL33R, SLC9A1, TOMM20, NSDHL, JAK3, SCN4B, NDN, RNASE6, PRKAA2, C1R, STAR, DLG3, IL12RB1, ACADVL, NPHS1, C4B, ATP5MC2, BEND3, RUVBL2, ITPR2, LYN, SEMA3D, COX6B2, VTI1B, BTN2A2, TRAF6, KCNJ11, KAT2A, SDC1, CSTF3, LZTS1, BAHD1, CEP57, CSF3, COQ8A, DNMT1, SLC31A2, FZD4, SHANK1, IL6, ABCA12, BHMT2, ASCL1, ARPC5, GNG8, LXN, ITGAV, RHOA, TVP23A, FIGNL1, CCL17, PCSK9, MYO1A, GHSR, HOXB3, NDUFV1, SKIL, HDHD5, PPEF2, CALM3, WNT1, CLIP2, LINGO2, SPTSSA, ANXA5, OGG1, GATA3, IL2RG, FABP3, AP1G1, EEF2K, TNFRSF14, BCAN, CYP27B1, NEFL, TSC2, INPP5B, SNX20, CLVS1, ITGB2, SLC9B2, ATP5PB, GGT1, TYR, MCM6, DLG1, OTOF, CYP2U1, BCL10, SUCLA2, KCNH2, NELL2, PRKCA, SLC4A7, OBSL1, KCNE2, CXCR4, MAP2K7, HPD, SEC61B, PSMD14, RAB27A, BDNF, H2AC6, OXCT2, NOL11, ERAP2, ADA, KLHL41, SUV39H1, IL1A, CSNK1G2, FFAR1, AQP1, LOC102724197, IGFBP1, ARSB, COL6A6, PSME2, DDT, EPHB3, ENDOV, LMO4, INTS3, ATP8A2, ZFYVE1, KISS1R, SLC22A31, ADRA2B, PDGFRA, NXF1, TIA1, SIRT6, NLGN1, TRAF3, CDHR3, NOS1, CCT7, PSMB6, TMEM165, UBC, TOP1, PAQR7, DNAJA3, ID1, ADRB3, IFT57, COL8A2, PRELP, GTF2H2, CD19, FLRT2, SLAMF6, PTK2B, PARK7, ACOT6, SEC61A2, NLGN4Y, PYGM, SRGN, RPL23A, TUBA1A, RPL27, SPRY2, TRIM71, NDUFA13, PLEKHA1, STX7, SIN3A, PLA2G1B, PLA2G2E, GREM1, H4C13, PLCB1, FGD2, MSX2, CCL3, TAF6L, CYLD, NEDD4L, TENM4, HAUS8, GOLGA2, TGFB1, GMFB, RBM7, BRIP1, PPRC1, MRPS5, RPUSD3, GLI1, HOMER1, RPGR, GALNTL5, TTK, ACBD5, FBXO27, HTRA2, GABRA2, ADCYAP1, RAPGEF1, TERF2, TRIM8, RELA, RNPEP, PDE6A, NDUFB8, TRH, METTL22, HNRNPK, CYTH1, SMPDL3A, GABRG2, MYL2, CALCA, MARVELD3, SLC46A1, PRKACB, B2M, MBP, CAV3, SDC2, PLA2G10, ALDH1A3, OR4A5, ATP6V0E2, FAS, LATS1, DBF4B, YBX3, HNRNPC, CTSG, SOX18, TNFRSF4, RPL29, PPARGC1B, NME8, VILL, SLF2, MAN1B1, IL1RAPL1, PML, SPAG4, NKX6-2, MNAT1, FOXC2, GSPT1, SNAI2, GNA12, KLKB1, AVPR1B, SDR16C5, CNTN2, PRDM9, IKBKG, TLR1, DDIT3, ATP8A1, WNT7B, SOX4, TCF3, TNFAIP3, PAPOLA, PCCB, ALS2, ABCA7, EEF2KMT, DIS3, TIPE3, ATG7, ESR2, GALNT2, HSPD1, PPBP, SAMSN1, STAMBPL1, SEC22A, UBA7, HTR2B, MAPK11, OAS1, CLC, FCGR2C, WIPI1, MYH6, TMIGD2, CDK19, NR4A1, NPM2, EIF1AX, RAD1, FGF19, EREG, PSMD11, H4C5, CYP3A4, BRCA1, LCN6, FES, PC, CBFA2T3, HAND2, ARPC1B, GPLD1, DLGAP5, TRPM4, TARS2, HDAC3, NCOA1, CTPS1, PAX5, GDF2, CPQ, DNMT3A, HLA-DRA, DRD1, VAV1, ADD2, TWSG1, KCNK2, GPC1, UQCRHL, FLT3, CDC37, MAP2K3, DDX20, TNFSF18, NDFIP2, SLC37A3, APOH, GSTA2, PPP2CB, RARB, SELP, MAP3K7, DHFR, SFRP2, RPS6, SCNN1B, ULBP3, METTL25B, CCL19, IHH, LIMK1, GALNT8, RIMS4, PSMD13, AMPH, SDS, PPARGC1A, CLDN23, SDCBP, ATP7A, LGALS13, BCL3, CTNND1, ASCC3, GLUD2, SPNS2, TOB1, ZNF274, CCL21, AP5S1, PTPRH, CHFR, CACNA1S, UBE2L6, MAPT, ANXA1, SKP1, MYD88, TPCN1, HCFC1, HSD17B14, WNT3, MICAL3, PIK3CG, STX12, INPP5K, ARFIP1, MIB1, SUFU, HPSE, TUBGCP5, UGT2B4, BMPR1B, GRK2, SUPT3H, CEBPA, H2AC14, ATR, SPI1, SEMA4A, TBC1D10B, SLC25A39, ZNRF4, SVIL, IL13, H3C2, HOXD12, LEP, RNASE1, ARHGEF3, PPP1R3A, KLHL1, NECTIN1, OXTR, ARPP19, ZBTB16, DMP1, ADAMTSL5, CAT, VDR, NCK2, TLR3, IMPA1, SAP130, DOT1L, RNF31, RLN2, MT-ND4L, EPB41L5, DNAAF1, RBMY1J, VPS37B, PLPPR2, HDGF, MAP2, GNA11, HLA-DQB1, CTU1, SLC18A2, BCL11A, RAET1E, ANXA3, SPC24, ALAS1, GPR55, HRAS, YWHAG, OPRL1, DRAXIN, NPFFR2, PLOD1, KCNU1, SEMA3C, SESN1, KCNMB4, HLA-DRB3, RPL13A, SLC6A1, MTX2, DELE1, LPCAT2, EIF3M, TSPY10, IL36R, ARF4, WWC3, HBEGF, P2RX7, DIS3L2, CLSPN, NOL9, GNG5, FMO2, CLDN11, ALDH1A1, FLOT1, PSMD3, BLM, ATP5F1D, MALT1, ACE2, SPAST, FABP4, AMOTL2, PRMT5, LIPC, DGAT1, NUP54, GNAO1, RTTN, CCNA2, AMOTL1, BIRC2, LMNA, HOXD3, TCAP, PROM1, PEX7, NAA25, CTSK, RPL32, GLI3, CTSV, RPS14, FUT3, CAMK2A, PRPF40B, F2R, LFNG, XRCC5, PFKM, PTPRN2, NDUFS8, CADPS2, VRK3, PIK3CB, ABCA1, ADORA1, RIGI, NELFE, APOE, SOCS6, H2AC18, DDX23, PDE4D, RPL38, FGF2, TUSC2, PRKD1, CNOT6L, OSR1, PSMF1, DAP, MAPK14, PRDM1, PMVK, DPPA3, PPP2R5D, ACSL6, OPN1MW2, THOC6, VIM, SEC16A, MAPK1, OR5B12, ZNF558, PIP, AP3S2, CTNNB1, SMUG1, EMG1, SOX12, TBC1D12, TMEM250, MPV17L2, KRT17, LSR, CIDEA, GJA3, TPCN2, EIF2B5, SUN1, ECE1, NRROS, SEZ6L, CASP6, NFASC, TMEM64, TMPRSS6, CYP7A1, ADCY9, KANSL1, BRD4, DNAJC1, SYNJ2BP, SULT1B1, PIGU, LIG3, PTS, TPTE2, MID1, CDK9, SMAD9, PKP4, IFT25, DYNC1LI1, ASPH, POLR2M, PRKAA1, PRDX5, KCNQ4, TUBB1, NTRK1, SLC2A2, CLEC4G, PDGFB, SLC1A6, NUP188, GNG4, BEST1, GSTO2, NUDT2, ALKBH5, SYT6, EIF2B4, TNFRSF1A, PAK3, PFKL, ST8SIA3, NME2, PSMD7, KATNA1, NLRP1, ENO2, RAN, FN1, STOML2, CNOT12, GABRB3, ITGB3, CRADD, MCM2, HCK, EGF, RAC1, CYP1A2, MAP4K5, AMPD3, KMT2C, TPM1, BCL2, CCNB1IP1, LIN7A, PTGER4, PSMD5, SLC1A2, ACRV1, TGFBR1, MCM7, FAM89B, SCN1B, SLCO4A1, HK2, TUBG1, COPG1, GABRA5, SCRIB, NUP153, IRS2, CDYL, CUL4B, PRLR, MAP9, SPHK2, SORBS1, GNAS, RAB5C, TRIB1, DLD, AKR1B15, STK17B, PTPRN, IL6R, KLRC3, IFT20, UBE2V2, CCL5, DLG4, ADRB2, CORO2A, EIF3A, ALKBH4, CDK6, LRRK2, CDC42, TYW3, NEU3, OXT, IFFO2, P2RX6, PALB2, TRPA1, BCL2L12, UNG, DDRGK1, ITGB6, ELAC1, UCKL1, PTEN, EVI5L, DDIT4, HSP90AB1, GPX7, GRPEL2, WNT2B, HMMR, PIK3R1, ANP32A, SORBS3, RGN, XRCC2, AKNA, DACT3, HPCAL4, HDAC4, MRPS7, NLE1, GATA6, ATP11B, TAF11, NPFF, GLRX2, BMP4, BICD1, SEC16B, RPL19, AGER, MED22, PGM2, WHAMM, DNAH5, WDR12, RABEPK, CFD, SLC9C2, SEMA6B, FRS2, ZRANB1, HBP1, TEX10, KIF4B, ST3GAL2, XRCC4, CD151, POC1B, ATP1A3, PIGN, VEGFC, ADAM10, OSBPL1A, SETD9, PTPRJ, BCAR1, CSDE1, TFG, SERPINI1, GNAQ, BAK1, LAMP1, PDHA2, H2AC15, RBPJ, ARHGEF39, PF4V1, PAPSS2, P4HTM, RIMS1, SUGT1, INCA1, TMEM214, DGKG, PHC2, GBGT1, TRIM6, P2RX4, MTCL1, PTGS1, KALRN, PHETA1, DUSP1, PGR, POLR2J, SGK3, SMAD6, SKIC2, TIMP3, PREX1, MYBPC1, SLC22A11, RALA, FGFBP1, ARHGEF7, SYT5, NR2C2, GNL1, NR3C1, AIF1, NUP133, CD34, PRKDC, CAMK2D, ZP3, CST9, RAD54L, LSM5, APLF, CCS, SNX4, TGFB1I1, CIB1, CSNK1D, PSMD6, CYP4F3, TRPV2, SCGB3A1, ALG1, LILRB2, FGFR1OP2, VTN, GALR3, GSTA1, DLG5, HIC1, UQCRC1, TFRC, SLIT1, P2RY1, RNF8, GPC3, FGFR4, CTBS, VIP, PAFAH1B1, CNOT7, LHX2, GRB2, TLR5, EDN1, NUDT1, CDKN1A, MAP3K1, CAMKK2, RBM25, LEF1, CHRNE, SYVN1, SNX3, HRG, FSHR, ERP29, AHR, MVK, ADAM15, USP47, DUSP6, NRBF2, MAD2L1, EGR2, CYP46A1, IQCF1, PROS1, NFATC4, APP, KCNC2, UNC50, CKMT2, FGF23, IFNA4, ZNRF1, ACTB, VCP, HAAO, SPRR3, SLCO2B1, SLC5A7, GCK, EZR, COL5A2, SAR1B, DVL1, RXRA, REG1B, NOTCH1, BCL2L13, WIPF2, TRIM62, PCK1, MTBP, AACS, BASP1, PDE6G, METTL2A, MPC1, IL23A, CXCL11, SORCS3, RPL11, TCF21, FSCN3, FZD1, NPY1R, SRC, EPHA1, CASP2, CHST9, ELOVL1, IMPA2, MMP11, DYNLT4, CSF1, HIF3A, MAP2K2, COL9A2, NTS, GNPTG, HSPA1B, C3AR1, PTK2, PLEC, GNAI1, LAG3, RBSN, MED1, INSRR, H2AC8, THOC7, ADCY2, IFI35, FBXO8, ABCC4, ITPKB, ALOXE3, UBE2O, CD274, ST6GALNAC3, STARD7, ARHGEF2, SMAD4, THBS4, NPR3, MAPK9, RPS25, IL1B, VPS18, HGS, ABL1, PRKAB2, AVPR2, SENP1, BIRC7, STAT5A, GRIN2A, EDNRA, OPA1, MLYCD, CPLX1, DCTD, PHGDH, PIK3CA, KCNS1, EXOSC9, CDON, VAV2, GNGT1, ARMCX3, SPO11, SRSF7, WT1, TUBB4A, LMOD3, DPEP1, ACTN4, RAB3GAP1, DRD2, PSMA1, VAV3, KLHDC8A, CCT5, SPICE1, ALKBH1, CRHR1, GPI, NAPEPLD, ADAR, C5, DGKI, MYOG, SMPD1, H2BC12, TLE3, GNB4, HLA-G, SH3BP4, DUS1L, SLC6A13, FOXO3, NDST3, MSMO1, AK9, CENPF, GIPR, HLA-DMB, NDUFA5, NLGN4X, CMPK1, GALR2, FMN1, SOCS5, DGKA, CYP4F2, NLRP3, INHA, TPX2, SLC6A20, ZNF207, TOP2A, CPT1A, H1-5, REST, GPR37L1, TBC1D30, CBS, KCNJ15, COG2, HDAC1, TOR3A, GRXCR2, ITGA4, HAPLN1, ACVRL1, TIAM1, RET, TRIAP1, COX15, RIDA, BMP10, HES1, SFXN3, ASH2L, HOATZ, CACNG4, EIF2B2, RPS27, DEFB123, CRIM1, PIN1, DNAJB9, DAB2, GCSAM, GAD1, OVOL2, CENPE, ACTR3C, PHLDB2, SMAD3, GBA1, NDUFAF7, CTDSPL, ETFBKMT, TBP, TICAM2, IL2RA, CBR3, EIF4E, ACOXL, INS, FUT5, MSH2, GABRE, TMEM106B, AFTPH, GRIN2D, TNXB, NHP2, PRKCQ, GEMIN7, PKD2L2, SCARA5, CD40LG, AURKA, LSM14A, SERPINE1, AVP, MITF, VWF, ZNF703, CA2, TP53, PRDX1, GAPDH, SNAP47, HRH3, BDKRB1, DRD4, CD74, ZFYVE16, PHB2, FOSL1, TRAF2, NSMCE2, CLDN9, ASH1L, SERPINB10, FFAR3, PSMB5, XPO1, UTS2, CA8, MT-CO2, CDH6, SOCS2, QDPR, AFDN, CYP4F12, NIBAN1, PSMB10, ADIPOQ, PSMA7, FKBP6, TAF13, CYP1A1, PAX6, NCOA2, SLC25A11, TNFSF9, HS6ST1, PRMT2, CLNS1A, CCR2, KCNB1, CASP3, NOD2, THBS1, SLC26A1, TGFBR2, SYNE2, HSD3B7, CHIA, RGS19, MDM2, IFT70A, TGFB2, IFI16, FGF20, TYK2, HAX1, SNRPD3, COG1, USP22, KDM4A, LRRTM2, RB1, SARDH, MRPS30, CEL, LTBP2, ADAM17, DRAM2, ARRB1, JCHAIN, SKIC8, ROBO1, TNF, PDLIM5, CDC73, SPINK13, AGTR2, CXCR3, IRF4, UBR5, AICDA, TMC1, CLDN4, SNCG, FZD8, KCNN1, KDF1, PSAPL1, KIF20A, RFX4, CCM2, ATG12, APOA2, CHST11, IFNA13, PPP1R9A, GABRA3, OSBPL7, UGT1A4, SSRP1, ENG, HNRNPM, BCL2L1, GCDH, VAMP8, VASN, NEUROD1, HECA, PCBP2, NTSR2, ZNF365, WNT10B, TBL1XR1, RAP1B, NOTCH3, RYR1, CCM2L, PACS1, NPHP1, MMP16, CPA4, C1QTNF2, LHFPL5, GTF2F2, TACR1, NBN, GJA1, OR11H7, DMBT1, CCT2, SLAMF1, MRAP2, RIMS3, TBC1D10A, DUSP5, ZMYND8, FBXL4, IRS1, MAP4K4, STIM1, FGF6, PSMD12, MDFIC, CD44, AKR1C2, SYT2, RAB11FIP3, HLA-B, KMT2A, APAF1, DDX1, NCF1, TP73, PLCXD1, MRPS22, WDR5, NEK10, RAB13, CASQ2, BCAS2, THRA, CXCL9, MFNG, TP63, TRMT9B, GAPDHS, KIF5C, TENM2, FGF22, UGCG, CASC3, PLA2R1, FKBP1B, IL3RA, VPS4B, SEMA4F, OR8I2, DLAT, PSMA8, SLC6A6, RBPJL, SMG6, TMEM97, SCIN, S1PR4, DLL4, SPTLC3, HDAC2, RAB7A, HLA-A, LAMA5, NFIA, NRG1, TAOK1, HTR2C, EEFSEC, VPS4A, OIP5, GOSR1, OSM, VMP1, RIPK2, PSMB8, PTPN1, TULP3, CDK5RAP2, SLC16A10, TNFSF4, IGF2BP3, TUBA3E, NSD2, DEFA6, ACTC1, CTCF, NME5, MOGAT1, GRM2, IFNB1, PPARD, LDB1, SRSF1, COP1, WNK4, GPT2, GDF6, POLQ, EIF2B3, MDK, SIRT7, OR9A4, SART1, CD86, APOA1, DCTN3, ANGPT4, PFN2, ACTR8, PTTG1, NDUFB4, MRPL18, TET1, HMGA2, UBR1, BMP5, GRM1, HFE, PER1, HLA-F, UBE2D2, NOS3, SLC26A3, SLC36A3, RYR2, FGR, MMP8, TTPA, TRIM63, CCSER2, TCTN2, TMEM17, CHRNB2, DMAP1, ACSL4, TREX1, GTF3C2, DNAH3, BAX, POTEJ, PAFAH1B3, PAH, SYNPO, ATP1A2, SOST, ME1, DVL2, MID2, PPP2R5B, EIF2B1, IQGAP1, LGALS9, NUP58, NSUN3, MMP2, TP53BP2, CNOT8, STAT2, IFNGR1, ME3, UGT2B7, SRF, CDK1, SEMA5A, TIMM21, CD36, IL2, VANGL2, ANAPC5, IL21, RAB20, TAOK3, TRIM21, EIF5AL1, EIF4G1, COX19, CCL2, BMP2, BPNT1, RPE, CD5L, CCDC141, SNRPE, PARD6B, MCRIP1, KIF16B, CDC14A, FANCF, TTYH1, ATP6V0A2, COG5, CLOCK, RCC2, NCKAP1L, KANSL3, STAT3, NOP14, CISH, FOXE3, PDS5A, TIMM10, MYORG, ENO3, TACR2, MRI1, CYP17A1, PDGFD, PLAGL1, DNAJA1, MT1X, SRD5A2, ADH5, MCM10, FBLN5, EIF2AK2, CCNB1, LCE3C, VDAC1, NDUFA6, TALDO1, USP19, SCN5A, PTH1R, TAS2R46, CNOT3, RARA, FBXW11, CAV1, SMARCAL1, TLR9, SLC17A3, EIF2AK4, CNTN1, EXTL1, CNIH1, SPTBN1, APOA5, PSMB2, RPS27A, GDNF, CARTPT, ROCK2, PLIN2, EIF4EBP2, JPH4, AP1S1, RUVBL1, FNBP1L, TNFRSF10A, PAX7, PLAUR, SPPL2C, CXCL6, POU4F1, PARN, WASL, SAP18, S100A12, PRKAR2B, HSPB1, HGSNAT, ZEB2, EMC1, CACNB4, DNM2, NTRK2, MGST1, NUP205, MYH9, GLRB, DUOXA1, ARRDC4, SPINT1, LTF, PAWR, PRDM14, H2AX, MDH1, CD28, ATP6V1F, HSP90AA1, SMARCA1, NKX3-1, POLR2D, SIPA1L3, COQ9, PSMA6, UBE2L3, GAS2L2, CCDC78, GNAI2, IGF1, ZDHHC5, TENT5A, LIF, KDM2B, CMKLR1, KLC1, TBX2, PSMB7, RPL18, TSC1, CYP7B1, CASP9, ABCC2, NHLRC1, IFNA2, TPR, SPHK1, SLC2A1, KRTAP12-1, PCTP, AKT1, BCL2L11, LARGE2, SIRT3, SMC2, TCIM, SOX6, AGO2, POLE, TAF9, ATP2A2, PPP3R1, SRD5A3, S1PR1, SPR, GLUD1, FOS, TRPM8, SLC7A7, ETS2, DSG2, UPB1, ATP6V1C2, NOS1AP, KRT14, CAPZA3, MMP24, WNT5A, TIRAP, EXOSC3, FST, TULP1, VEGFA, DCN, MRPL23, NLGN2, DMGDH, RYR3, PDE3B, ATXN7, STARD9, MRPL11, P2RY2, DMRTC1, PRSS56, ARID3A, NFKBIA, STX4, FOXO6, SIX1, TRAF1, EPHA3, SRRM1, KDM6A, IL5, ATP5ME, OR9G1, PPP1R9B, KRTAP1-1, GGT7, PSIP1, ZNF502, PDE4B, ATP6V1D, EPO, IFNA5, TIMP1, H2AC20, CD55, SMURF1, SLC20A1, GMNN, STXBP4, FGF1, NUDT19, RRAGC, NPY2R, KCNK17, IL12B, AIFM1, ACER1, CARD11, COL25A1, BAIAP2, RBM4B, NRAS, NLGN3, DHX30, ISL1, DHFR2, TH, MRPS10, SPTBN4, SLC39A12, KCNK1, LAMA2, TERF1, MAX, PSMC1, PSMD9, SMARCD3, IL33, USP16, BMPR2, LPIN1, NSF, RDX, TERF2IP, KRAS, VAC14, MAD2L2, TMEM100, FBXO11, SIRT1, PARVA, RASGRP1, PDSS1, SLC10A1, CAPN6, PRKCE, ATP6V1C1, NEK2, SPRR2D, FH, DHRS4, PDE3A, DTNBP1, MUTYH, SLC9A7, APC, SLC17A7, PRDM4, POLR2K, PHAX, NCBP2, ST6GALNAC6, CRH, ASAP1, JAG1, ABRA, NEDD4, PRKCD, SLC26A7, CFI, BRF2, WNT7A, SF3A1, GLRX3, DDO, GPRASP3, PRAMEF20, C4BPB, SLIRP, LAMB3, NR1D2, COL5A1, TRIM25, STAM, CAMK1, AHCTF1, DLL1, SLIT2, TXNDC9, SMARCB1, GABARAP, HM13, TOX4, PXYLP1, AURKB, COCH, GBP1, ARHGAP4, WNT3A, EIF4A3, UCN2, BMAL1, PDE12, MAPK7, FCF1, SLC39A5, GNG3, GNG13, PTGES, PLD6, IVD, RPL3, MATK, AMY2A, FMO3, ORC5, SLC7A9, UBL4B, PLA2G5, SYTL4, NT5C, CALM2, DCTN5, CAPN14, RAPGEF3, STAT1, ELANE, DNAH14, MTX1, PTBP1, OPN1MW, NRG2, AGBL2, NMRK2, DGAT2, COPS8, SDK1, ATP13A2, COL6A3, CASK, TNKS, HSF1, MICU1, CERS6, PTCH1, IL4, NAGLU, ARL6, SERPINA1, NDUFS2, SRI, DCP2, MKS1, ALCAM, MDM4, RPS7, PGAP3, ATM, PRKACG, CLTB, TRIM32, LTBP4, FOLR2, DAB1, FGF7, TKTL1, ZNF473, RPL13, SLC1A3, TNFSF11, DGKK, CHMP1A
Column: pone.0200003.s006.txt--LDHB

Paper: PMC6049916 (part 7 of 145)
